Paper: PMC8850201
Gene lists read by software from the paper's tables and supplementary files (Rummagene). Names were converted to human gene symbols, whatever the organism studied; row order is not kept.

Column: main.nxml--Gene
Caption: the contribution of the repeat expansion to the patient's clinical features are provided in **table 3**  Patients in the 100 000 Genomes Project with pathogenic repeat expansions confirmed by PCR, by repeat expansion panel and clinical presentationARATN1ATXN2ATXN3ATXN7CACNA1AFXNHTTTBPATXN1C9orf72DMPKFMR1
Genes (13): HTT, FXN, ATN1, DMPK, AR, CACNA1A, ATXN1, FMR1, TBP, C9orf72, ATXN7, ATXN3, ATXN2
